Paper: PMC10521798
Source: Rummagene, which extracts columns of genes from supplementary tables. Genes are given as human symbols even where the study used another organism, and not in the table's order.

Column: atv-43-1836-s002.xlsx-12_DEGs_SMC_EC_subclusters-Cluster; atv-43-1836-s002.xlsx-13_Enrichments_SMC_EC_subclust-Cluster
Genes (5): SMC1A SMC2 SMC3 TCF15 SMC4

Column: atv-43-1836-s002.xlsx-12_DEGs_SMC_EC_subclusters-Gene
Genes (148): SERPINE2 CRTAC1 DIPK2B APOD COL3A1 CXCL2 IGFBP3 TSHZ2 POSTN RGS16 FHL1 SRGN MYLK COL4A1 CAVIN2 RASA4 NHERF2 BMP4 FLNA CRIM1 DNASE1L3 SPARCL1 FN1 FLT4 RAMP1 TPM2 FBLN2 SELL BMX DYSF S100A4 MARCKS TM4SF1 RFLNB MYH11 NOG PHLDA1 PGF GATA2 FABP4 PTPRJ MTUS1 SLCO2A1 IGFBP6 ACTG2 APLNR COL6A2 FBLN1 VWA1 CRISPLD2 OMD PKP4 SULF1 PCOLCE2 LMOD1 MCAM COL1A1 CCN2 MEOX1 IGFBP4 GGT5 ACTC1 SPRY1 MGP AGT RBP7 GAP43 STC1 S1PR3 SFRP2 ACKR1 ITGA6 ELN EPAS1 ACTA2 PLAT C12orf75 HEYL OGN OLFML2B THBS1 DKK2 DSTN CNN1 LTBP2 SFRP5 FABP5 PDGFRB EFEMP1 MATN2 BMP6 LUM EMP3 PPP1R12B TIMP3 PLN PDE5A EDN1 ISYNA1 MXRA5 LYPD2 RGS5 BTG2 COL4A2 ITLN1 MYL9 FRZB COL15A1 SYNPO2 FAM107A COTL1 COL5A1 COL6A3 TBX2 PIR COL18A1 LAMA4 PRELP EGFL7 HLA-E CEMIP2 FGL2 FGF18 ANGPT2 IGFBP5 ADAMTS1 ENG GNG11 SPP1 PLCXD3 NOTCH3 LSR PRCP ADGRL2 ADAMTS5 NID1 SELE MAFB COL1A2 DCN CP CPAMD8 CCDC80 CLDN5 GLUL GSN RAMP3 APOE
